Paper: PMC8617908
Source: Rummagene, which extracts columns of genes from supplementary tables. Genes are given as human symbols even where the study used another organism, and not in the table's order.

Column: ijms-22-12474.nxml--NK_Cells
Caption: ribosome recruitment and translation initiation; and NAPILI, playing an important role in DNA replication (**Table 2**)  Top ten genes sensitive to COVID-19 and chemical exposures in immune cells. Genes sensitive to both xenobiotics and SARS-CoV-2 in more than one cell type are shown in boldHLA-DQB1HSPA5ISG15PABPC1EEF2TRIM22FKBP5PLSCR1HSP90AB1HSPA8
Genes (5): ISG20 GNLY SP100 JAK1 ACTB

Column: ijms-22-12474.nxml--Monocytes
Genes (7): S100A8 IFITM3 CD14 S100A9 PLAC8 IFI6 NAP1L1

Column: ijms-22-12474.nxml--B_Cells
Genes (7): PDIA4 CALR CD79A PDIA6 CD74 MS4A1 CD79B

Column: ijms-22-12474.nxml--Dendritic_Cells
Genes (5): PLSCR1 HLA-DQB1 FKBP5 HSPA8 TRIM22
